Paper: PMC9065474
Gene lists read by software from the paper's tables and supplementary files (Rummagene). Names were converted to human gene symbols, whatever the organism studied; row order is not kept.

Column: Table_2.xlsx-Sheet1-GENE_NAME
Caption: Click here for additional data file
Genes (420): ANXA11, CKAP4, TIMP1, NME2, CAMKK2, MIF, PTBP1, C4BPA, YJEFN3, HDHD5, LYN, SCCPDH, CSRP1, DYSF, ADIRF, COX5B, COLGALT1, RBP1, PRKCSH, S100A16, APOA4, H4C1, TPI1, MBLAC2, TCEAL5, KGD4, AK2, PSMD13, IDH1, EPB41L1, ZNF880, TSC22D3, ETFA, HEXB, FMOD, MAST3, UBAC1, HNRNPA2B1, FRMPD1, FLNA, AMBP, ALDH1A1, COX7C, GNAS, CFDP1, CHRNA10, CPT1A, NUCLEOLIN, TF, SOD1, PGLYRP2, FRAS1, PIWIL1, ERC2, SERPINC1, DDX39B, LMTK2, NCDN, CDC20B, ALPK3, FN1, PTPRB, C8A, ATP5F1B, HMGB1, NAPA, DARS1, EIF1, TBX2, WDR37, CFH, CEP295, POSTN, SNCA, RPS21, SERPING1, CERT1, CCT5, PPBP, HSPB1, WARS1, UFM1, CD163, NECTIN1, TTN, PPP1R12C, NUMA1, STK11IP, HYI, NPM1, NCBP3, VTI1B, USP9X, VDAC1, SERPINF2, VCL, TBCEL, VASN, LTF, ZZEF1, LTBP2, PDE5A, ENG, BST1, NT5E, NDRG1, PECAM1, EEA1, SELENBP1, MXRA8, TPM3, FTL, PDLIM1, GPNMB, TPPP3, ITM2C, PRR14L, FKBP4, CALD1, BDKRB2, NAMPT, HNRNPD, ALCAM, ATP5PO, AIMP1, XPNPEP1, CSK, TXN, SLC20A2, PPIG, CANX, LMAN1, PLCD1, ANXA4, MSN, PPIP5K2, APOA1, ACP1, EEF1G, ARMC1, SEC62, PRXL2A, COL14A1, WDFY4, TBC1D23, APOE, FKBP7, MTAP, NAV3, PLEC, GNAO1, PDHX, EIF5A, MDH2, PCDHA10, CAVIN3, PSAP, MPO, SHMT1, NDUFAF2, MGAT5B, ATP1A1, SERPINF1, FN3K, CUL1, SNX13, MANF, CNOT12, SMG8, APOC2, ARHGAP25, DNAH2, YARS1, ENPP6, RER1, ETFDH, HUWE1, LYZ, HSPD1, PLG, NMI, FMNL2, HPX, SAMM50, WRNIP1, LRP1, PRKDC, GAP43, VEZF1, MDP1, GLUD2, ZC3HAV1, SETD1A, DECR1, ANXA7, A1BG, SERPINA3, ALDOA, STXBP3, HELZ2, IGFBP2, CCT8, THRAP3, WDR1, TCOF1, EPHX1, SPG11, ADGRG1, RPLP2, APOH, CHCHD6, LAMA2, EZR, FAM114A2, HSP90AB1, TM9SF4, F2, NRP2, AKR7A2, PFN1, SLC25A25, ATP5PB, GAPDH, ASPN, DOCK5, COX4I1, ELMO2, LAP3, DYNC1LI1, DSG2, OSBPL8, ACADL, PCYT2, ALDH18A1, PZP, H2BC15, PKM, HSPA9, BRD8, LRBA, DNPEP, HSPE1, HMGB2, CCNL1, ACAA2, MAP1B, PGK1, DSP, S100A6, ANKRD36C, UBA1, PRKCI, HSP90AA1, GC, VPS11, HNRNPC, EPB42, IL18, ACVR2A, VCAN, HNRNPH1, FERMT3, RNF168, HSPA5, CALM3, HP, TIMELESS, LUM, TNC, USP32, UQCRB, HLA-B, C3, APOB, AGPAT1, COL6A3, C8orf82, CALU, SACS, CPT2, STAB1, ATP6V1A, AHNAK2, KANK2, FGG, CRABP2, GNA11, DCPS, TXNDC5, UQCRC2, IDE, CA2, DCN, CFL1, EIF3I, IBA57, PPM1G, HSP90B1, ZW10, TARS2, FAM234A, ISYNA1, EXOC5, PITPNB, RRBP1, CCDC90B, GMPPB, S100A9, UMODL1, ENOSF1, PMVK, STOM, CD300LB, ASL, ACO2, SBNO2, LCP1, UCHL5, SFRP2, TBCCD1, HBD, YWHAH, EFTUD2, ORM2, MX1, CSGALNACT2, COLEC12, PCCA, ILF3, ARHGAP33, HNRNPU, BSCL2, YWHAQ, CRYAB, ACO1, P4HB, IGFBP7, TPM4, LDHA, SLC25A3, NIPBL, MAP4, SUSD2, RPIA, PDIA4, APOA2, GALNT5, PGM5, TMEM200C, CTNNB1, ITIH2, PFKFB3, ATP2A2, FUS, PCCB, DDAH1, SOD2, PSMC1, ABHD14B, TGFBI, PACS1, KIAA1210, CCDC89, RMDN3, ICAM1, ATXN2L, TANGO2, HNRNPM, GLOD4, ZNF518A, DDAH2, APOC4, EIF4A2, CABIN1, MBP, ATP1B2, MYH9, RCN1, SPTB, HNRNPK, CCT2, ZNF225, CLTC, MIB1, BAG3, PHB1, FGA, VPS35L, HSPA1B, BDH1, CALR, TMED9, ORM1, SERPINA1, SH2D3C, SMTN, CAT, RASSF3, PC, CFB, PLP1, CHD6, SAA4, ITIH4, LRRC59, ADCY5, COPZ1, PPFIA1, LARP7, EEF2, CHCHD3, TMED10, ROBO1, COX5A, ARSF, SQOR, FGB, H2AC14, A2M, INF2

Column: Table_2.xlsx-upregulated-GENE_NAME
Caption: Click here for additional data file
Genes (344): PGLYRP2, COL14A1, TARS2, APOA2, WDFY4, FKBP4, DCN, LCP1, CFB, ITIH2, CALM3, NUCLEOLIN, COX7C, NUMA1, C3, RRBP1, YWHAH, AMBP, APOA4, MDP1, SUSD2, CERT1, NCBP3, CFDP1, F2, MBLAC2, EEA1, CEP295, TXNDC5, PRKCI, CHCHD6, NIPBL, ERC2, LDHA, PSAP, PPP1R12C, ASPN, INF2, PLP1, HPX, CCT8, LRP1, HNRNPU, ICAM1, RPIA, IGFBP2, ZW10, C8orf82, CCT2, SACS, H2AC14, PRXL2A, DSG2, STXBP3, CUL1, CA2, ITIH4, CSK, SERPINF2, LTF, TBX2, YARS1, CALD1, LARP7, HSP90AB1, GLUD2, CHRNA10, SOD2, PKM, FERMT3, PTBP1, IDH1, SAA4, STK11IP, HDHD5, ATP1B2, ATP2A2, C8A, MYH9, PPBP, TBC1D23, CCDC90B, MX1, ROBO1, ZNF518A, TANGO2, MAP1B, PCDHA10, CKAP4, VCAN, HMGB2, CAVIN3, ZNF225, EEF2, P4HB, DECR1, VPS35L, FGB, PRR14L, VEZF1, GPNMB, SBNO2, ALPK3, EEF1G, RCN1, PGK1, NDUFAF2, ATP5PO, MSN, SAMM50, A2M, SETD1A, FGG, ARMC1, PSMD13, S100A6, CALU, GNAO1, EZR, HNRNPD, TF, CALR, UQCRB, MAP4, CTNNB1, PECAM1, GAP43, GAPDH, CSGALNACT2, HBD, LRRC59, EIF1, TBCEL, MIB1, COX5A, SMTN, MPO, LAP3, LAMA2, MXRA8, HSP90AA1, RMDN3, TTN, VDAC1, VTI1B, MDH2, CRYAB, ZZEF1, APOA1, ACO2, TMED10, PPIG, CD300LB, A1BG, CFH, SNCA, DDX39B, HNRNPH1, PRKDC, ALDH18A1, TPM3, HSPA9, ORM1, COX4I1, FN3K, GALNT5, TNC, LMTK2, DNAH2, ZC3HAV1, HSPD1, ATP5PB, ETFA, APOC2, LYZ, ILF3, UCHL5, SERPINC1, RNF168, BSCL2, SPTB, VPS11, NAV3, LUM, TPI1, FLNA, HMGB1, PZP, UFM1, TBCCD1, COLGALT1, EXOC5, DYNC1LI1, TXN, AHNAK2, SHMT1, HNRNPA2B1, NAMPT, PLEC, SCCPDH, USP32, ASL, YWHAQ, ACP1, RASSF3, PHB1, SERPING1, NCDN, PCCB, CAMKK2, S100A9, LTBP2, PCYT2, PPFIA1, FN1, RER1, POSTN, NPM1, KGD4, SNX13, DOCK5, TPM4, HLA-B, PCCA, UMODL1, PPM1G, TPPP3, TIMELESS, HSP90B1, S100A16, NME2, SLC25A3, CCNL1, SLC25A25, RPLP2, FAM234A, H4C1, TMED9, LRBA, HSPA5, SPG11, TM9SF4, PITPNB, DARS1, COX5B, WARS1, RBP1, PDLIM1, HSPB1, CCT5, DYSF, MIF, STOM, FRAS1, WDR1, AIMP1, AK2, FUS, ADGRG1, TIMP1, APOC4, C4BPA, CLTC, HEXB, COL6A3, ADCY5, PDIA4, PFKFB3, PFN1, CANX, SERPINF1, CAT, PDE5A, FGA, TMEM200C, APOH, CRABP2, CHD6, PDHX, YJEFN3, HNRNPC, TGFBI, ATP6V1A, BDH1, ARHGAP33, SERPINA3, RPS21, COLEC12, PIWIL1, UQCRC2, EIF5A, EFTUD2, MAST3, MGAT5B, ATXN2L, UBAC1, SEC62, HNRNPK, COPZ1, ENOSF1, CSRP1, ACVR2A, MANF, BRD8, HSPE1, IBA57, TSC22D3, PRKCSH, H2BC15, CDC20B, APOE, ZNF880, CD163, WRNIP1, APOB, CHCHD3, ATP5F1B, MBP, THRAP3, ALDOA, ANKRD36C, ACAA2, WDR37, CFL1, CCDC89, HP, ORM2, CABIN1, SERPINA1, FRMPD1, VCL, FKBP7, PTPRB, ITM2C, SQOR, ARSF, IGFBP7, GC, LMAN1, NMI, IDE, PLG, CNOT12, EIF3I

Column: Table_2.xlsx-downregulated-GENE_NAME
Caption: Click here for additional data file
Genes (76): HELZ2, FAM114A2, KANK2, DDAH2, PMVK, ANXA4, OSBPL8, SMG8, ENG, ALDH1A1, HYI, BST1, SLC20A2, TCOF1, EPHX1, DDAH1, PPIP5K2, ADIRF, ANXA7, PSMC1, SOD1, ALCAM, ATP1A1, IL18, PC, GMPPB, HSPA1B, USP9X, AKR7A2, SH2D3C, ELMO2, ACADL, FMOD, DNPEP, UBA1, AGPAT1, STAB1, ENPP6, DCPS, EPB41L1, ETFDH, CPT1A, MTAP, BDKRB2, NT5E, PGM5, CPT2, HUWE1, KIAA1210, ARHGAP25, BAG3, ANXA11, NAPA, XPNPEP1, NRP2, HNRNPM, NECTIN1, NDRG1, DSP, FTL, GNAS, EPB42, PACS1, LYN, TCEAL5, PLCD1, EIF4A2, FMNL2, GLOD4, GNA11, ISYNA1, SFRP2, VASN, SELENBP1, ACO1, ABHD14B
